Source: Rummagene, which extracts columns of genes from supplementary tables. Genes are given as human symbols even where the study used another organism, and not in the table's order.

Genes (24): BIRC2 CYLD DIABLO HTRA2 IKBKG OPTN RBCK1 RIPK1 RNF31 SHARPIN SPATA2 TAB1 TAB2 TANK TBK1 TNF TNFAIP3 TNFRSF1A TNIP1 TNIP2 TRADD TRAF1 TRAF2 TRAF6
Column: 41420_2025_2841_MOESM4_ESM.xlsx-Sheet1-Protein

Paper: PMC12663160
